Source: Rummagene, which extracts columns of genes from supplementary tables. Genes are given as human symbols even where the study used another organism, and not in the table's order.

Genes (10): RALYL, HAS2, HERPUD2, FMN1, ZFP36L1, MSI2, CAMK2N1, CEP128, CPA4, EVI5
Column: v1.xml-Table_1-Gene

Paper: PMC6724542
